Paper: PMC6137960
Gene lists read by software from the paper's tables and supplementary files (Rummagene). Names were converted to human gene symbols, whatever the organism studied; row order is not kept.

Column: mmc2.xlsx-Sheet1-gene
Caption: regions. In A/B switched regions between 0 and 40 hr, we identified 175 genes (**Table S1**)  Table S1. Identified Genes at A/B Switched Loci, Related to Figures 2 and S3
Genes (142): RCAN2, CCDC102B, SCN7A, PLPP4, WTIP, TNNI1, CSRNP3, H2BC11, SH2D2A, CCNP, ADAMTSL1, LGI4, ST6GAL2, RAB27B, DSP, ANKRD36, B3GALT5, SERPINA3, VWF, TMEM71, CPO, FBXO15, TNNT2, CKMT2, MBP, ELOVL2, PDE1A, KCNS1, INSIG1, DPYSL3, FZD8, PSORS1C1, HSBP1L1, SACK1B, MMP28, FER1L6, COL25A1, OPCML, MEGF6, H2AC12, NANOGNB, TAS2R14, RNF144B, ANKEF1, LIPG, TSPAN12, LDLRAD4, STON2, GALNT5, EDN2, HSD17B2, TMEFF2, SGCG, CALB2, HSD17B7, GRIA1, KCNN3, S100A10, PARD3B, KIAA1217, FANK1, CAVIN2, IFIH1, PTPN22, INHBB, SPHKAP, MSC, SPMIP3, ACACA, NTM, NCKAP5, ATP1A2, FAM20A, PCDH8, SLC38A11, RNF152, BNC2, CRACR2A, GREM2, TIMP3, CCL11, RASGRF2, DRAXIN, PNP, PLCH1, KANK4, RIMS1, SERPINB2, TGFBR3, PHACTR1, ZNF165, TMEM117, HMSD, CLSTN2, FBN2, PEAR1, CCDC148, TECTB, SYNJ2BP-COX16, ID4, BCAS1, MDH1B, CIMIP2B, ATP10A, SLC2A13, DPYD, LONRF2, PKP1, ACSL5, VLDLR, PSMB9, C2orf66, MCTP2, ADGRB1, MDFI, F2RL1, EPHB1, KLF17, SYNE3, FRK, REEP1, HFE, FMO4, H3-3A, SLC36A1, DEFB124, NALF1, HLA-DOB, PPIAL4G, CCL20, PDE4D, IL36G, PDE1B, MYO3B, DOK5, DOK6, TNFRSF1B, DNER, H1-5, KCNK9, SOX4, BMP6

Column: mmc7.xlsx-Sheet1-gene_names
Caption: with a maximum lag of 4 hr between genes, with the exception of CRY1 (**Table S6**)  Table S6. JTK Output for E-Box Circadian Genes, Related to Figure 6B2
Genes (25): EP300, NPAS2, RORB, PER3, DBP, RORC, CLOCK, NR1D1, CREBBP, RORA, PER2, BHLHE41, CRY2, CSNK1E, CRY1, SKP2, CSNK1D, PER1, HLF, CSNK1A1, BMAL1, BMAL2, NR1D2, PPARGC1A, TEF

Column: mmc4.xlsx-Sheet1-GO-terms
Caption: gene modules extracted from Gene Ontology (GO): fibroblast, myotube, cell cycle, and circadian genes (**Table S3**)  Table S3. Gene Modules of Interest, Related to Figures 3, 6, and S6
Genes (278): PDGFD, PAK1, CDKN1A, MAPK1, IGF1, CBL, MYB, SPRED2, FUZ, CRIPTO, HYAL1, ILK, FGF17, CCL5, PDGFB, BRAF, PRKDC, RUNX2, CCNA2, PDGFRA, CREB1, KDM5B, EREG, FRS3, HES1, RAC1, COL1A1, PTPN11, C1QL4, POLR2K, SULF2, RCC2, FGF20, DSTYK, MACIR, BAX, POSTN, POLR2I, HYAL2, FAT4, RBFOX2, TGFB1, LRIT3, WNT2, B4GALT7, RNASEH2B, ZFP36L2, POLR2J, GATA3, AGT, WNT4, NCBP2, CHD8, GAS6, UBC, FGF22, CDK4, TIA1, PIK3CG, FGFBP2, FGFR1, PAWR, CDC5L, BID, HEG1, POLR2A, NUPR1, FGF18, TRIM71, RFFL, FAM20C, FGF8, CXCL13, POLR2G, BAG4, DACH1, CD74, NR4A1, DUSP6, POLR2F, FGF6, NF1, MORC3, ARHGEF7, GLG1, SCGB1A1, GALNT3, HHIP, SHOC2, GTF2F1, GNA12, ITGB3, TP53INP1, NCBP1, UBB, FN1, TNC, KLB, API5, FGF11, PML, CCNB1, FGFRL1, GSTP1, FGFR2, PRKD2, FGF2, ZMIZ1, NDST1, S100A13, SGPL1, EGR3, KCNC1, THBS1, IL13, ZFAND5, PRKCE, RPS27A, CD44, CDC73, POLR2E, ZFP36, MED31, FGF12, TIAL1, AKT1, HAS1, POLR2H, FBXO4, HNRNPA1, TRIM32, TNS1, PPARG, WNT5A, GCLC, DAB2IP, FGFR4, SHISA2, BMI1, CCM2L, XRCC2, CTC1, ANXA2, WDPCP, NDUFS4, PDGFRB, TP53, RPS6KA1, PLA2G1B, SNCA, CTNNB1, FLRT1, PTBP1, ESR1, FIBP, FGF5, KL, POLR2D, SLC8A1, IL17A, SPRED1, STAR, FRS2, GRB2, PEX2, SNAI2, IQGAP1, FLRT2, IL17RA, FLRT3, FGF4, RAB14, CORO1C, CD300A, WNT11, IFI30, FGF10, SDC4, BAK1, LEP, RGCC, TMEM201, FGF19, SHCBP1, MYC, POLR2L, CCN2, RPS2, FGFBP1, PRR5L, PTGS2, POLR2B, PARP10, PDGFA, CCL2, S100A6, FNTB, LHX1, CUL3, SULF1, GTF2F2, FGFBP3, FTH1, CDK6, E2F1, ITGAV, PIK3CA, FGF9, ESRP2, FER, PDGFC, BTG1, SIRT6, NOG, IER3IP1, IER2, PTH, EGFR, SCN5A, TBX1, IFNG, GPC1, HNRNPF, TGFBR3, SPRY1, ESRP1, SPHK1, ZFP36L1, FGFR3, UTS2R, NPTN, LIG4, SPRY2, SETX, CPS1, POLR2C, WNT7B, FGF7, ITGB1BP1, FGF14, MAPK3, KIF16B, FGF21, CYGB, LTA, MTA2, CEP57, FOSL2, PRDM14, WNT1, TP63, STK17B, AQP1, MIF, DDR2, FGF3, OSR1, SFRP1, UBA52, JUN, FGF23, STK17A, OTX2, BCL2L11, RPS19, CDC6, UTS2, SKI, FGF1, CFDP1, PIP5K1A, SYNE2, BTC, HNRNPM, HNRNPH1, MED25, GCLM, DLL4

Column: mmc4.xlsx-Sheet1-Unnamed_2
Caption: gene modules extracted from Gene Ontology (GO): fibroblast, myotube, cell cycle, and circadian genes (**Table S3**)  Table S3. Gene Modules of Interest, Related to Figures 3, 6, and S6
Genes (117): CAPN2, TBXT, EHD2, KCNA5, WNT10B, BOC, ISL1, FGF6, MEF2C, CAPN3, SHH, PITX2, CMTM5, PRICKLE1, ASB2, MYOCD, LGALS1, ANXA1, MBNL1, DTYMK, CXCL9, SOX9, SDC1, MYOF, SOX8, NPHS1, HIF1AN, EPAS1, IL4R, FLOT2, MAPK14, SIX4, CFLAR, NOTCH1, TBX3, MAP3K5, GREM1, MYH9, ROCK1, SRF, ITGB1BP1, WNT1, KCNH1, FLT3LG, SIX1, JAG1, NOS1, NRG1, PLCB1, EHD1, ID3, MAPK12, GPX1, NR2C2, CD53, DYRK1B, HINFP, IL4, KCNAB1, CXCL14, NMRK2, GSK3B, REST, TNFSF14, TNF, TRIP4, KLHL41, MYF6, CCL17, HMGCR, PPARD, PAXBP1, ZFP36L1, DDIT3, MYOD1, CDON, FLOT1, ATOH8, NET1, IFRD1, IGFBP3, CXCL10, SMO, MYMK, ADAM12, TANC1, ANKRD2, PAX7, TCF7L2, SCGB3A1, TBX2, PITX1, NFATC2, PLEKHO1, TGFB1, RB1, SMYD1, RBPJ, GDF3, DLL1, MAML1, SOX15, HGF, THBS4, BMP4, CACNA1H, MYF5, CAV3, IGF1, BIN3, CCL8, MYOG, MSTN, FER1L5, ILK, BTG1, GDF15

Column: mmc4.xlsx-Sheet1-Unnamed_3
Caption: gene modules extracted from Gene Ontology (GO): fibroblast, myotube, cell cycle, and circadian genes (**Table S3**)  Table S3. Gene Modules of Interest, Related to Figures 3, 6, and S6
Genes (95): GPX1, MYEF2, NOTCH1, SIX4, CCL8, SMYD3, MAPK14, HDAC4, TBX1, CEACAM5, MTOR, FLOT1, CACNA1H, ADAM12, CAV2, FER1L5, BHLHA15, KLHL40, TNFSF14, NFATC2, CXCL10, BARX2, MYF5, EHD1, NOS1, THRA, NKX2-5, DNER, PITX2, KEL, PLEKHO1, CFLAR, MEF2C, ACTA1, CDON, BCL2, CXCL9, MYMK, KCNH1, TANC1, GSK3B, RIPOR2, CAV3, SORT1, IGF1, P2RX2, WNT1, BDNF, MYORG, WNT10B, MAML1, PPP3CA, MYF6, CD53, DMPK, SMYD1, ANKRD2, SHOX2, RBM38, HDAC9, MYOCD, TRIM72, NLN, IL4R, BCL9, XBP1, MYOG, RYR1, HDAC5, KLHL41, DYRK1B, MYOD1, SIK1, SMO, SCGB3A1, MYOF, CAPN2, NPHS1, MAMSTR, STAC3, FLT3LG, BIN3, CYP26B1, SKI, IL4, RBM24, SHH, EHD2, MMP14, AVPR1A, GDF15, FBXO22, HOMER1, MYH9, BHLHE41

Column: mmc4.xlsx-Sheet1-Unnamed_4
Caption: gene modules extracted from Gene Ontology (GO): fibroblast, myotube, cell cycle, and circadian genes (**Table S3**)  Table S3. Gene Modules of Interest, Related to Figures 3, 6, and S6
Genes (313): FZD9, USP19, DVL1, FBXO22, MYL6B, AKAP13, MYF6, MED1, CHRND, HAS2, STC1, SIX5, WNT7A, EYS, SIX1, EVC, FZD7, HIF1A, GTF2I, ZFPM1, FGFR1, RER1, LRP6, MSTN, WNT3A, MYL1, SLC8A3, PTN, ZEB1, TGFBR2, SFRP2, TNNI2, MSX1, CHRNA1, ENG, RCSD1, GSTO1, NF1, LEP, CFLAR, HLF, CCN2, ASB2, STRA6, MYORG, FNTA, AXIN1, MAPK14, IGF1, FGFR2, MTOR, ZNF689, EGR2, BMP10, STAT3, CCNT2, MYOCD, HLX, MEGF10, HOXD10, CAPN3, FOS, MEOX2, CAV2, KLHL41, PPP3CA, PITX2, ACTC1, CAMK2G, MYH15, BBS2, FGF8, MUSK, MYL11, PPARD, PROX1, ANXA1, MB, ATF3, KCNJ2, BASP1, HMG20B, SIX4, MYH14, TCAP, HDAC9, PRKAA1, NOG, DKK1, SOX15, KEL, CAMK2B, DDX17, SHOX2, NLN, BMP5, TWIST1, MEF2C, TTN, WFIKKN2, CHUK, POPDC1, CCDC78, MEF2D, HES5, GTF3C5, PAXBP1, IGSF8, BMP2, COL3A1, GPC1, TNNC2, HOXD9, SMAD5, CYP26B1, FOXC1, BMAL1, PHKG1, LRP4, RARA, ATP5MK, ZBTB18, MYH8, TNNT1, KLHL40, JAK2, GPCPD1, TBX1, WFIKKN1, DNAJA3, ZFAND5, JSRP1, TNNC1, ANGPT1, SOX11, CNTFR, TRIM63, MYOM2, DDX5, MMP9, DMPK, MAFF, NR2F2, MYLK2, RELA, EZH2, TNNI3, EDN1, COPS2, FLNB, MYH11, EGR1, DMRTA2, IL15, ANKRD1, ATP8A2, WNT1, WNT5A, HEYL, MMP2, ATP2A2, SRD5A1, FGF9, SMYD1, BMPR1A, GJD4, TGFBR1, FGFRL1, MYF5, FGF6, CDON, GAA, NUPR1, TGFB1, SGCA, FOXP2, HAND1, FOXC2, IFRD1, CAV1, SMAD1, OSR1, RPS6KB1, NPR3, PDGFRA, BMP7, TNNI1, HOMER1, HMGCR, CAV3, CTNNB1, P2RX2, COL11A1, WNT10B, HDAC4, RAPSN, POSTN, MYOD1, HAND2, AEBP1, TCF21, MYL3, RHOA, KLHL31, RBP4, ETV5, PITX1, FOXP1, MYOC, SMAD3, FOXL2, CSRP3, MYOM1, EEF2, COL19A1, GTF2IRD1, SRC, RIPOR2, SULF1, KIT, NPPC, PAX5, SOX8, MYH3, CHD7, COLQ, GSC, ENO3, CHRNB1, SMO, VAX1, BTG2, DLG1, HIVEP3, DLL1, LEMD2, RYR1, IGFBP5, SERP1, FGF2, CFL2, KCNAB1, ANKRD33, SOX6, BARX2, EP300, GSTM2, EYA1, TNNT3, TLL2, ACTA1, PSEN1, ALX4, DCN, THRA, SYNM, EOMES, MYH7, BCL2, DNER, ATP2A1, SOX17, MMP14, ACTN3, FLOT1, PAX7, BCL9, ANKRD2, WT1, RHOC, DISP1, SKI, FOXN2, SAP30, SVIL, S100B, BMP4, NOTCH1, CDK5, TGFB3, GREM1, SHH, VAMP5, KLF5, GDF3, SOX9, TBX3, PHOX2B, SRF, CASQ1, RARB, STAC3, SULF2, NPHS1, GPX1, TEAD4, MSC, VGLL2, GJA5, MYOG, TIPARP, PPARGC1A, TGFB2, MKKS, TBXT, BIN3, MYMK, NR1D2, TCF15, RB1, DAG1, TP63, MYL6

Column: mmc4.xlsx-Sheet1-Unnamed_5
Caption: gene modules extracted from Gene Ontology (GO): fibroblast, myotube, cell cycle, and circadian genes (**Table S3**)  Table S3. Gene Modules of Interest, Related to Figures 3, 6, and S6
Genes (395): NOS1, HAND2, DDIT3, ZEB1, BDNF, MEF2C, AKAP13, AVPR1A, NET1, CHUK, NLN, FGF8, MYH8, VAMP5, IGF1, BTG1, BTG2, RELA, MYH15, FLNB, NPPC, FNTA, PLEKHO1, ZFPM1, FOXL2, ID3, GSTO1, BMP2, GTF2I, AEBP1, TNNC2, HOXD10, CMTM5, THRA, BASP1, SOX15, ATP2A1, KLHL40, TGFBR1, FZD7, PAX5, TNNI2, IGFBP5, CCL8, MYOF, BHLHA15, FGF6, FOXC2, FZD9, PPP3CA, DTYMK, SOX17, SMO, GJD4, DMPK, BMP10, DDX17, WNT10B, RBPJ, STC1, FER1L5, CDK5, P2RX2, MB, PITX2, POPDC1, MYOM2, MKKS, TIPARP, MYH14, CXCL10, FOXN2, HDAC9, FBXO22, MAPK14, EYA1, TRIM63, RARB, TGFB1, STRA6, BIN3, EYS, NOG, TCF15, SIX4, SCGB3A1, GSK3B, PRICKLE1, AXIN1, NR2C2, COL19A1, EOMES, MYOG, MMP2, POSTN, FGFRL1, MUSK, IL4R, ZFP36L1, FGF2, MAPK12, ACTC1, USP19, TNF, BMAL1, PTN, DAG1, SHH, NRG1, TGFBR2, FGF9, ITGB1BP1, BOC, GPC1, ZBTB18, CHD7, FOXP2, ATF3, LEMD2, SFRP2, GTF3C5, FGFR2, NFATC2, TEAD4, BMP7, MYH11, MEF2D, NR2F2, TGFB2, PHOX2B, RPS6KB1, SMYD3, RBM38, DMRTA2, HIVEP3, EDN1, LRP6, VAX1, DISP1, EHD2, CXCL14, SHOX2, WNT7A, JAK2, SRC, CCDC78, KCNJ2, TNNT3, SMYD1, TNNI1, BCL9, HLX, ANGPT1, ASB2, BMPR1A, SOX6, IGFBP3, SDC1, HOXD9, BARX2, HES5, SORT1, MYEF2, HDAC4, TTN, CACNA1H, ZFAND5, IL15, FOXP1, MYF5, MYL11, SIX1, CCN2, MYOCD, DKK1, HIF1AN, STAC3, HIF1A, ADAM12, MYLK2, XBP1, CAPN3, EGR2, MSTN, COL3A1, TGFB3, CNTFR, KCNH1, ETV5, DNER, SMAD1, PRKAA1, CXCL9, HOMER1, SLC8A3, WFIKKN2, ANKRD2, RYR1, MYH3, FOXC1, ACTN3, BMP5, SOX11, TNNI3, MYOD1, CFLAR, ANXA1, CTNNB1, CCNT2, DVL1, WT1, WNT3A, MYH9, KLHL31, ALX4, JAG1, S100B, PHKG1, CHRND, RB1, MAMSTR, RCSD1, BHLHE41, RHOA, HDAC5, MYOC, GDF15, SRD5A1, SVIL, IL4, KCNA5, MMP14, RER1, NMRK2, HMGCR, ATP2A2, HAS2, TBX3, TBX1, HMG20B, NF1, DNAJA3, MEOX2, PITX1, ACTA1, KIT, SULF2, EHD1, DLL1, REST, GTF2IRD1, SIX5, SOX8, SKI, ENG, THBS4, SYNM, VGLL2, GSTM2, LEP, SAP30, GJA5, HLF, CHRNB1, EEF2, LRP4, KLHL41, DCN, EZH2, CFL2, MMP9, CAMK2G, SMAD5, MYL3, TANC1, EVC, NPR3, FOS, CCL17, GPX1, CDON, ANKRD1, TNNT1, DDX5, CASQ1, TWIST1, IFRD1, OSR1, RIPOR2, HEYL, EPAS1, ILK, RBM24, GAA, COL11A1, CAV1, GSC, MTOR, MYL6B, SOX9, MED1, TP63, TCF7L2, HINFP, JSRP1, KLF5, SULF1, ATP8A2, COLQ, MAML1, FGFR1, NOTCH1, WFIKKN1, SGCA, SMAD3, DLG1, PLCB1, HGF, GREM1, ATP5MK, PAXBP1, FLOT1, PPARD, SERP1, ROCK1, NKX2-5, ENO3, SRF, TCF21, GPCPD1, PDGFRA, NUPR1, MYL1, BMP4, PAX7, PPARGC1A, MAFF, CAPN2, EGR1, TNFSF14, PROX1, STAT3, MSC, MYOM1, KEL, ATOH8, ANKRD33, COPS2, TRIM72, RAPSN, BCL2, TRIP4, MBNL1, MYORG, MAP3K5, HAND1, MEGF10, DYRK1B, CAV3, FLT3LG, KCNAB1, RHOC, RARA, CYP26B1, RBP4, TBXT, CEACAM5, TCAP, TBX2, NR1D2, FLOT2, MYMK, CHRNA1, MYH7, ISL1, LGALS1, NPHS1, MSX1, CAMK2B, IGSF8, WNT1, GDF3, MYF6, ZNF689, TLL2, CAV2, PSEN1, CSRP3, TNNC1, MYL6, CD53, EP300, BBS2, SIK1, WNT5A

Column: mmc4.xlsx-Sheet1-Unnamed_6
Caption: gene modules extracted from Gene Ontology (GO): fibroblast, myotube, cell cycle, and circadian genes (**Table S3**)  Table S3. Gene Modules of Interest, Related to Figures 3, 6, and S6
Genes (196): CST3, HCRTR2, BTBD9, EZH2, TOP2A, MAGEL2, STAR, PROKR1, KLF9, NTRK2, RORC, EP300, AHR, NAMPT, GFPT1, LGR4, NONO, CRY2, NR2F6, RPE65, SUV39H2, HCRTR1, MAPK10, ADIPOQ, NR1D2, MYBBP1A, SIX3, NOCT, SLC6A4, ID3, ZFHX3, GSK3B, RBM4B, DRD4, SIK1, HEBP1, ADORA2A, RORB, SOX14, OGT, HNRNPR, ID4, PASD1, EGR3, NFIL3, GHRL, PML, JUND, PHLPP1, HNRNPL, DRD2, RAI1, NAGLU, F7, FAS, AGRP, CRTC1, CREM, AHCY, RELB, SIRT1, CLOCK, ADCY1, NTRK1, PPP1CA, NOS2, DRD3, DDC, ROCK2, USP2, ADORA1, PER1, OPRL1, PSPC1, JUN, OPN3, MTNR1A, MTNR1B, NGFR, HDAC2, CIPC, CCAR2, NPS, NR1H3, PER2, MC3R, PROK2, TP53, PRKDC, FBXW11, TIMELESS, NMS, MAPK8, GNA11, PTGDS, NCOR1, PPP1CC, NCOA2, MAPK9, TH, MTA1, ADA, RBM4, PRKAA2, PPP1CB, DBP, CSNK1D, HNRNPU, KCNA2, TYMS, THRAP3, SREBF1, BMAL1, GPR157, DYRK1A, SUV39H1, UTS2R, BMAL2, SERPINE1, NTRK3, GHRH, TOP1, CSF2, CSNK1E, ATOH7, CLDN4, PPARA, PROKR2, HNRNPD, NPY2R, UTS2, HTR7, HDAC3, CARTPT, BTRC, TNFRSF11A, NLGN1, CHRNB2, CDK4, PTEN, BHLHE41, EGFR, CPT1A, PRMT5, ATF4, CRY1, NKX2-1, PAX4, NRIP1, ATF5, CAVIN3, AANAT, KLF10, PPARG, SETX, KCND2, GPR176, ID2, PROX1, TPH2, PROK1, HDAC1, LEP, NPAS2, PRKAA1, METTL3, OPN4, KDM5A, HNF1B, PRL, CIART, PER3, IL6, ARNT2, SRD5A1, RORA, NR1D1, GNAQ, CRX, SFPQ, ARNT, KMT2A, BHLHE40, HS3ST2, CRH, TPH1, PPARGC1A, MAGED1, ABCB4, GHRHR, PRKCG, FBXL3, SIN3A, UBE3A, ID1, CREB1

Column: mmc4.xlsx-Sheet1-JTK_analysis
Caption: gene modules extracted from Gene Ontology (GO): fibroblast, myotube, cell cycle, and circadian genes (**Table S3**)  Table S3. Gene Modules of Interest, Related to Figures 3, 6, and S6
Genes (996): GSTM5, SEC61A1, PKM, ARL3, ADHFE1, DDX20, TMEM205, SLC8B1, GDF6, DNAJB12, MRPL41, PHF1, ARHGEF17, DPP9, VCPIP1, STXBP2, IL11RA, ZNF862, INF2, URB2, MDH1, NR1H2, SEC31B, ABCE1, NAV2, GGT5, HSPG2, CAMK2D, TSPAN5, SSBP4, SLC8A1, FAM43A, MAPRE2, DHRS12, P3H2, CFAP68, SIRPA, CCDC9B, PPP1R3C, BPHL, N4BP2L2, UBLCP1, LIAT1, BORA, GAL3ST4, METTL25, SIK2, TAF1, ACTR8, RCAN3, SLC25A10, MEN1, SLC20A2, MAMDC4, DNAJC3, TUBGCP2, RGP1, NR4A3, MVK, THAP12, RBM28, AGPS, MEF2A, MTA1, SESTD1, ARHGAP35, ASB5, ASPSCR1, PDCD2, SLC25A13, PRMT2IP, USP53, ATG16L2, KLHL7, NAA60, SLC9A7, TARDBP, PLEKHG4, EIF4A2, HDHD3, GAPDH, NCKAP5L, CEP76, DHPS, TVP23C, RPS20, NCKIPSD, PSMD2, EPS15, GATC, CCDC85B, LPP, WNT5B, TRIP12, ZNF207, TFE3, IQGAP1, AMT, ZNF503, PHYHD1, DDI2, DHCR24, UBXN7, CIRBP, JAK1, HDAC10, HSF1, ESYT2, MED24, CPSF1, RAD9A, ZNF185, CSNK1D, CEMIP, BRAP, FAM20C, NUBP2, GALNT15, ISOC2, L3MBTL1, GALNT2, PER3, INTS3, AIRIM, VAPB, TSLIG3B, SIPA1, ERCC3, PCED1A, NHERF2, SLC43A2, ZNF28, DCAF5, GPATCH2, FBXO2, EGLN3, UNG, NOL3, ANKRD42, SSH1, TEDC2, PIP5K1C, XPO7, RDH13, MARS2, FBXL14, EEF1AKMT1, ABCC4, CHID1, MRPS24, R3HDM2, ENOX1, SLC35H1, CANT1, NR2F2, MSANTD4, YIPF2, HEXA, ZNF143, LPIN3, KANK1, BTG1, METTL21A, MXD4, WWC1, CA11, ARID3A, ZNF816, MCEE, MYADM, CFAP410, EFNB2, TRIM56, NAF1, FYTTD1, ATP5F1A, XAB2, HNRNPA3, OXTR, CHD9, GCN1, SRSF6, RPS4X, PPIP5K2, RCOR2, MRPL1, IGSF8, ZFP36, STT3B, FKBP5, CAPRIN1, AHCTF1, B4GALT5, TEF, NFIC, USP39, NETO1, DYNC2LI1, TNPO2, WBP1L, MPP4, RGL1, SPATA2, MRPL50, RAPGEF4, GRB10, RUNX1, PEX10, CRELD1, RNF41, ACER3, GIGYF1, WDR5, PKD1, NECTIN2, PPP2R1B, PNRC1, METTL22, MYO18A, DCAF7, ANKRD40, SHMT2, MYO15B, RC3H2, SH3BP5, WDR54, SLC39A11, GPSM3, MLLT1, FLNC, PHKG2, NIPA1, SOAT1, NOL6, LYPD1, PRIMPOL, HDGFL3, PQBP1, RFWD3, CDKN2AIP, SPATC1L, SAMD4B, KCNAB2, RIN3, SOX9, UCKL1, CPPED1, HELZ, CAMK2G, SMIM29, SREBF1, ADARB1, ATP6V0A1, MTMR12, DGAT1, TTLL3, UGDH, NUP98, XYLB, SPRING1, MTF1, POLD1, ZNF384, DGKH, MRPL30, RIN1, SEC23A, ABCC10, NUDT18, RNF4, PPFIA4, DENND1A, AP4M1, STAT5B, ZNF76, ZKSCAN8, ALDOC, PDGFC, TUB, LGALS1, MISO1, PLEKHA6, STING1, CIART, PARG, RPS12, AFAP1L1, GOLGA8B, ZNF304, ACTB, ZNFX1, DBNL, RFNG, MAGEF1, PCGF5, NUP54, NTAN1, MCM2, UBALD2, PFKL, ABCD4, ZC3H12C, LYST, TARBP1, ATP5F1D, NAT1, ZNF575, EIF1, DIMT1, TRIM23, USPL1, NDRG1, ZNF16, SP2, NLRC5, TMEM39B, SLC2A1, LRRC42, GALNT16, PAWR, TSSC4, CUL9, ATRN, MPG, CALR, ECHS1, LAMTOR1, CAMKK1, PDS5A, ZMYM3, NF2, GRINA, BHLHE40, MAP1B, PRKRA, NMB, ZNF420, TRAF3IP2, COLGALT1, LFNG, ARMCX3, RUSF1, BCL9L, MON1B, PSEN1, TUBB2A, TWF1, DDB2, ZNF331, ZNF354B, ETF1, PUS7L, TRIM62, NAE1, CIMAP1B, GARRE1, TBC1D13, SFT2D2, BCL2L1, H2AC6, CTIF, ANAPC2, PPT2, EVA1B, CLOCK, IKBKB, ABCA1, SFXN3, NLK, AXL, ZC3H4, VPS13D, OGDH, CYTH3, ZNF324B, ARNT2, MAPK12, ZSCAN29, UBP1, RPAP3, CLK4, RPS6KA2, SCYL3, IP6K2, CACNB3, GPX8, SMG8, ING3, TJAP1, RHOB, CLSTN3, PJA2, GINS4, AMMECR1L, PTPRJ, ATP10D, FOXF1, SLC2A13, RFX8, PIGC, SLC25A45, TMEM45A, MACO1, ZNF468, BAP1, ZC3H3, HAUS6, LLGL1, POLM, NRBP2, TSLIG3A, CEP104, SAMD14, SNRPA, MRAS, ABHD2, AFDN, DYRK4, BAG4, CD58, BCKDHA, ACAA2, LUM, BMAL1, MAP3K7CL, MROH1, PHC3, SLC2A4RG, CTBP2, TMEM263, B4GALT1, RMDN2, DVL1, CDK5RAP3, VDAC1, ATP11C, TECPR1, PDZRN3, FARP2, ACAD8, TCEAL8, EMILIN3, DOCK7, ZSWIM8, WWC2, GFM1, H2BC5, PIGO, LONP1, LEMD2, JAK3, WDR41, NDUFB4, HAGHL, ALMS1, CHPF, CTTN, KHDC1, BSG, GLS, AKR7A2, ZNF225, CLN6, RSAD1, UGP2, TMED1, HDAC7, SSU72, SCARB1, TUG1, M6PR, GTF2IRD1, PRSS12, HDX, PCBP4, C3orf70, RABGGTA, KMT2C, CDC73, SORBS1, GPRC5A, HOXC10, UBR3, CLPTM1, MIEF1, VDR, WDR77, MSRA, PLXND1, SEC14L1, ZNF740, DCAF12, CCNK, CRYL1, HMOX1, TGM2, CDK9, ADCK1, MYD88, HCFC2, MUSTN1, H2BC18, SLC41A1, GATD3, PCCA, TMEM170A, CHMP1A, TNFRSF25, NDST2, CRY2, NDOR1, MTURN, GYS1, MLF1, TOMM7, LARP4, COPZ1, SIRAL1, TMEM115, PAGR1, SLC35D1, INTS11, MCM7, KLF4, CDKN2B, OSBPL8, YIPF3, NT5DC1, SLC25A42, EPB41L5, RMC1, PPP1R3D, LACC1, CBX4, GRK6, TTC7A, TDRD9, CFLAR, POLR2I, STAG1, FOXP4, ATP23, FBXW9, DSEL, MPI, ADCK5, CRCP, DCTN4, HACD2, FAM171A1, GGA1, ATXN2L, MICAL3, ALDOA, ITGAV, EIF4G1, CUL7, ELP1, GPATCH2L, MTCL2, ZNF234, LTB4R, TTF2, ZRANB2, FRMD6, NRP2, NUDT9, U2AF2, SEC22B, ZNF486, GCLM, C6orf89, ZNF765, LIX1L, INPP5E, ZBTB39, ABHD5, MMAB, MYLIP, MBD6, CHRNE, CEMIP2, CDV3, ZNF75D, PIP4K2A, GLYATL2, GATD1, EXOSC3, MAST2, C16orf95, NDST1, CCDC102B, XPR1, VCF2, DGKA, INHA, AADAT, RPRD2, PLEC, NAA40, PYROXD2, MED15, GALNT1, BGN, POGZ, MAP2K3, BOK, EEFSEC, CPLANE1, CNTN3, CETN2, ZFYVE19, PON2, GSTZ1, WDR83, WAPL, ITGA3, FSTL3, PGAM5, UEVLD, PBX2, MAPK9, SAP130, PLEKHG2, MAVS, SOCS7, ZFP36L1, KLHL36, BDH2, NR1D2, DGUOK, KRT18, EZR, ASB7, KIAA0040, CRTC2, ZFP64, ARID2, HACL1, ATAD1, VPS28, IRF2BP1, DCTD, LMTK2, CYS1, KLHL5, SPOCK1, MIER3, COPA, MAPK14, OCIAD2, EFHC1, MAMDC2, RBPJ, NRCAM, RAP1B, RALGDS, ALS2CL, BLOC1S6, PRDM5, WASF2, PER2, FLYWCH1, NSF, GRIP2, RGL2, TTC39B, RNF168, PIAS1, SMAP2, DPYSL4, COL21A1, NR1D1, ENOX2, WDR4, SH3BP4, CPM, KHDC4, ESS2, SSPN, UFL1, SLC25A28, TEAD1, CORO7, WDR25, MCAT, DCPS, CBLL1, SIKE1, KRT19, NOMO2, MST1, MAP4K5, MIGA2, STK11IP, TFEB, HDAC5, WNK1, TMEM14C, GPI, HPS5, EDA2R, RASGRP1, APPBP2, NDUFS3, PHYKPL, CDC42EP3, NUDT8, CPLANE2, HK1, SRSF11, VPS33A, SEZ6L2, LRRC37B, NEK4, KIF1B, MAPRE1, OGFR, ZFC3H1, TMCO4, SEC16B, KCTD21, DNAJC16, APBB1, TATDN1, GCC1, COPG1, PHPT1, ACTR1B, ZNF526, SPSB1, PGM1, AKR1A1, ANGPTL2, MRS2, MINDY2, CSK, SRSF5, KLHL42, TEAD4, MRTFA, CSTF2T, DGKQ, DNAJC4, SLC16A3, SHOC2, ANGPT1, ARMCX6, HK2, ACTG1, ULK1, SERTAD2, XRN2, IMPDH2, ZBTB11, MOB1A, PATL1, ZFAT, SH3YL1, WDR47, AACS, ZNF839, TSC22D3, TUBG2, LDB2, TUFT1, NICN1, ANKRA2, FAM228B, CASP7, TRIM35, ANK1, NRF1, SUN1, RPS24, DPY19L2, RARG, USP19, IER5L, AP1B1, MEGF6, ANKRD52, PICK1, PPP2R5A, SENP3, CLCF1, PPIC, RPL22, MRFAP1L1, NDEL1, RBBP5, ADAM19, TRABD, CAVIN1, ZNF570, PINK1, ZNF284, MRPL48, IGFBP5, API5, ARGLU1, ZNF292, NOP9, RHBDD2, FGF7, PPHLN1, ALAS1, RPL37A, DNAJC2, PDP2, HSPA14, ZNF79, GPSM2, EPS8L2, SMIM26, PRKACA, GABBR1, WIPI2, MYO1E, PRTFDC1, SCAF1, RFK, HTR1B, STN1, DNAJC10, RPS19, RPS27A, KLHL18, ECPAS, PRKD2, PHF21A, MFN2, ALKBH1, SCO1, CDIP1, MIDN, UBN1, SLC25A20, EYA2, KCTD12, RBFOX2, CKS2, JTB, GGT7, SMARCA5, AP1G2, ANKRD13C, MYO9A, NABP1, NOAZFP, NUP50, ZNF821, CRY1, CROT, EFNB3, BAG6, TGOLN2, OVGP1, RAB34, DUSP18, LYN, CLTC, ATG16L1, CTDP1, CLASRP, CCNYL1, SLC35G1, C2CD3, ECH1, OBI1, SF1, GNA11, ST3GAL1, FDFT1, PRKAG1, IFT27, RBM12B, MYO1C, COPS6, SPPL2A, VGLL3, ACY1, MVD, HNRNPR, YBEY, LY6G5B, ZNF101, ALX3, NPRL3, MMS19, SNAPC3, RIOX2, ISCU, CXXC5, MEIS3, TRIM45, OSBPL11, ZDHHC13, YPEL3, VPS4B, ZNF322, ATP2A2, BTN2A2, IQSEC2, ZNF667, GLT8D2, ACAP3, HEATR3, TMEM59L, MDK, WHAMM, RASL11A, PIH1D1, KCTD20, GRHL1, TRAK1, GATA2, ARL13B, HNRNPU, PGAM1, TMEM18, PEX16, KLF11, SCAND1, ADNP, EGFL8, EOLA1, MPPE1, QTRT1, ATRAID, PIDD1, NAB2, PRR14, SDF2L1, PITPNM2, ALG12, RGCC, FSD1, TMEM63A, LCMT2, DALRD3, BAX, NEIL1, TTC14, ACP2, TBC1D4, TRMT61B, FLNB, PRPSAP2, VPS9D1, CLINT1, MAP4K2, CCDC93, PXDN, MRI1, ZSCAN30, PER1, ZNF347, ACYP1, INPP5F, TOP3B, GPHN, USP8, CES4A, PGBD2, LARP4B, PCDH7, SLC30A1, RPAIN, CTDSP1, BBLN, CDK14, SGSM3, PNPO, EFHD1, SLC6A9, MCC, RASSF7, ADCY4, POPDC1, ISYNA1, NANP, OSGIN1, ETS1, PLEKHA8, ANKRD12, METTL13, PVR, KPNA6, HMGN4, PRR5L, SHOX2, KDM4B, SLC4A7, DDB1, NCEH1

Column: mmc4.xlsx-Sheet1-Literature_Review
Caption: gene modules extracted from Gene Ontology (GO): fibroblast, myotube, cell cycle, and circadian genes (**Table S3**)  Table S3. Gene Modules of Interest, Related to Figures 3, 6, and S6
Genes (26): CSNK1E, CSNK1D, DBP, BMAL1, CREBBP, NR1D1, PER1, TEF, PER2, PPARGC1A, CRY2, CLOCK, PER3, BMAL2, CRY1, NPAS2, EP300, BHLHE40, NR1D2, RORA, BHLHE41, CSNK1A1, HLF, RORB, RORC, SKP2

Column: mmc4.xlsx-Sheet1-Unnamed_11
Caption: gene modules extracted from Gene Ontology (GO): fibroblast, myotube, cell cycle, and circadian genes (**Table S3**)  Table S3. Gene Modules of Interest, Related to Figures 3, 6, and S6
Genes (59): CDKN2C, CDKN2B, CDC23, CDC5L, CCNB2, CDK3, CCNA2, CDKN1B, CDC25A, CDK6, CDKN3, CCNT2, CDK4, CDC25B, CDK5RAP1, CDK5RAP3, CDKN1A, CDC20, CDK11B, CDK7, CDK5R2, CCNG2, CDCA3, CDC7, CDK10, CDK5, CDC25C, CDC37, CCND1, CDCA8, CDKN2D, CCNT1, CDCA5, CDK5R1, CCNC, CCNF, CCNE1, CDC27, CCNE2, CDCA2, CDC14A, CDC16, CCNK, CCNB1, CCNH, CDK2, CCNA1, CDKN1C, CCNG1, CCND3, CDK8, CCND2, CDKN2A, CDK2AP1, CDC34, CDC6, CDC123, CDC26, CDC73
